Paper: PMC6086630
Gene lists read by software from the paper's tables and supplementary files (Rummagene). Names were converted to human gene symbols, whatever the organism studied; row order is not kept.

Column: ijo-53-04-1557.nxml--Node1
Caption: TNC and COLIA1 were key genes in these pathways (refer to Fig. 12B and **Table X**)  Top 10 with combined co-expression score that the protein-protein interaction (PPI) of homeobox A3 (HOXA3) co-expression gene intersection in lung adenocarcinoma enriched in significant signalling pathwaysMAPK1COL1A1LAMA4EGFRTNCTHBS1
Genes (9): AKT3, COL6A1, EGFR, FLNC, LAMA3, MYLK, PDGFD, THBS1, TNC

Column: ijo-53-04-1557.nxml--Node2
Genes (6): COL1A1, EGFR, LAMA4, MAPK1, THBS1, TNC
